Source: Rummagene, which extracts columns of genes from supplementary tables. Genes are given as human symbols even where the study used another organism, and not in the table's order.

Genes (5): CCND1 CTNNB1 GAPDH MYC NKD1
Column: CAS-117-203-s001.docx-0-Gene

Paper: PMC12775567
